Paper: PMC9133334
Source: Rummagene, which extracts columns of genes from supplementary tables. Genes are given as human symbols even where the study used another organism, and not in the table's order.

Column: fonc-12-827811.nxml--Ref_Gene
Caption: model and develop the formula. We constructed the SDMBP by using the seven MCBs (**Table 2**)  Characteristics of the seven methylation markers and their coefficients in diagnosisZFHX4ZNF334ELOVL2UNC5CLOC146880SFMBT2GFRA1
Genes (6): UNC5C, ZFHX4, ZNF334, ELOVL2, GFRA1, SFMBT2
